Paper: PMC9794692
Gene lists read by software from the paper's tables and supplementary files (Rummagene). Names were converted to human gene symbols, whatever the organism studied; row order is not kept.

Column: 41598_2022_Article_26747.nxml--Gene
Caption: Biosystems, Thermo Fisher. Specific primer sequences58,59 used in this study are shown in Table **1**  List of primersITGA1ITGA2ITGA10ITGA11ITGB1GAPDH
Genes (6): ITGA11 GAPDH ITGA2 ITGA10 ITGB1 ITGA1
